Paper: PMC12223508
Source: Rummagene, which extracts columns of genes from supplementary tables. Genes are given as human symbols even where the study used another organism, and not in the table's order.

Column: cd-24-1378_table_s1_suppst1.xlsx-Sheet1-Gene_Symbol
Genes (912): OPN3, BAK1, ZNF91, XCR1, RPS26, CD59, GMCL1, RRAD, SLFN11, NQO1, CEACAM1, SQSTM1, MBNL1, CA12, DERA, MYO3A, PREX2, ARHGEF25, PIF1, PHF14, C1orf210, PTPN12, TGM2, ATP6AP1, POLA2, FRMD4A, TYMS, SETD1B, PKP4, BKGD, UNG, KRT8, TRIM63, CIB1, VPS37C, ELF1, KCTD11, KRT18, BMP2, RASSF7, LOC112694756, AKAP13, CSRP1, MAP3K8, ZNF331, CDCA8, ARHGEF28, ACVR2A, RGL1, H2AC14, SERPINB1, GRSF1, POLQ, RWDD3, CST5, RBMS3, CDC25C, PITPNA, EP400, MRPL13, P3H3, OR51M1, RIPK4, ZNF800, CDKN3, MINAR1, CDC45, RMI2, GJA3, STK38L, CDAN1, BUB3, MX2, C12orf76, SAPCD1, ARHGEF33, USP17L26, LCE2B, CENPH, DUSP9, ALG10B, CNNM2, PNMA2, CUL3, SPAG5, CHPF2, ATF5, TP53, FGF6, USP10, EP300, TSLIG2, FZD8, AOX1, MOB3A, LPCAT1, GCM1, SAE1, TULP1, KRTAP4-2, LDB2, RRM2, RTTN, E2F7, PSRC1, ERAS, CCHCR1, ELF4, ANKHD1-EIF4EBP3, NRP2, NOG, PTRH2, RFC3, ANGPTL7, SORBS1, SGO2, CDK2, HAUS7, CA9, ATP5F1C, OR6C75, CENPM, FAM111B, MDC1, SAMHD1, DNMT1, ESCO1, ERBB3, P2RY6, MCMBP, UBE4B, STC2, FLVCR1, ARHGEF6, QRICH1, SEMA6A, RFC2, SPPL2C, ESPL1, ITPR1, PRC1, BORA, SPZ1, TERT, HIRIP3, IGFL1, HDAC5, APLN, ERI1, UBE2C, FAM133A, RIBC2, TRAK2, CKMT1B, SMYD1, ADM, UBE2D1, FAM13A, CHD6, B3GNT5, MUC19, RBBP6, FGF9, TMEM158, SOCS3, CEP57L1, PRRT2, DNASE1, ANGPTL4, CENPK, CXorf49B, SYNDIG1, CRX, ARHGEF1, GNB1L, POLR1E, TNPO1, C6orf132, CDC42BPB, CLTCL1, AGAP6, RFC4, PLXDC2, APOBEC3D, OR51G2, ENTPD5, TSPAN7, KCNJ15, TGFBR2, POM121L12, HOXC13, NR2F1, PEG10, IFFO2, MAT2A, ICAM1, TRRAP, SFMBT1, HNF1B, GAP43, PCDHB15, EPAS1, RUNX2, INCENP, ADAMTS9, ANXA4, NSDHL, PXN, CEBPB, FCER1A, BLK, TAX1BP3, PITX1, MOCS3, RUMY3, SLC45A4, TPRKB, VEGFA, SMAD9, MC1R, PTPN14, RASGRP3, LEUTX, CCNA2, XIRP1, GOLGA6L10, SLCO4A1, ZNF7, TPX2, BCL6, MCM8, DRAM1, RHOQ, RAD51AP1, NEK2, EEF1A1, ZDHHC7, CCDC183, VSIG2, EPOR, GLIS3, FECH, PHLDA1, ECPAS, GALNT12, HILPDA, EMILIN2, CNRIP1, XRCC1, TBX21, CCDC74B, PPP1R16B, RND1, GABRQ, SOX9, THAP10, BMPR2, TIMM9, SYT13, WNT3, PARP2, RPA2, PLAGL1, AK6, ESCO2, PDXP, APOL2, CHD8, CCDC83, NUF2, OSMR, RAB42, RALY, SPIN3, CRIPT, SH3D19, HSPB1, XRCC2, MCM2, CFHR1, NANOS2, CDK6, DVL2, XAGE5, CAPN6, OR5I1, PMS1, CKMT2, NEBL, KLF10, GCG, ARHGAP11B, FEN1, CDC20, PRPF38A, SLC10A2, SAPCD2, SCGN, CYTIP, GTF3C1, DTL, MCF2, ARHGEF39, ASF1B, NUP98, H1-5, ETS1, SLC43A3, PGBD4, CRLF2, APOL1, SYTL2, OR6C1, OIP5, VPS72, SEC14L6, SDHC, PLK4, SLF1, TBC1D31, TAAR2, PAG1, GINS2, SLC16A1, APOBEC3C, KIF20B, CCDC137, C21orf58, HAPSTR1, PPARG, DAPK1, PPIE, SEMA5B, IGF2BP3, ROBO2, TOPBP1, RBMY1J, LRRC41, NANP, C8orf58, SEC14L2, HLX, AKAP12, RLIM, H2AC15, MYO18A, PDE10A, ZNF519, SHMT2, COMMD4, MXI1, TNFRSF10A, GTSE1, MTUS1, AMBRA1, FANCE, NAAA, RANBP17, SYTL3, SP100, ETV1, FGF5, FAM107B, CDCP1, FAM149A, NRXN3, PIMREG, TTK, TMPRSS13, EOMES, NPY4R2, SKA1, ZCCHC12, ORC1, MYEOV, STC1, MACIR, PAN2, LRRC15, EFNA1, NOTCH1, BCL2A1, PARPBP, GPR141, PTPRJ, DAGLB, MAGEB4, DEPP1, MEIS2, TMEM196, IL21R, MMS22L, FOXO4, OTOP2, WDR64, CD1D, STIM1, HPGDS, TAGAP, HSD11B1, NFIL3, TRIB3, RAB7B, NEUROG2, BLM, PLIN2, MAML2, STRBP, ARHGDIB, MAMDC4, MACC1, PPM1D, SPC25, FOXM1, TMEM191B, CDCA2, RAI2, CENPW, ETS2, GOLGA8K, IGFBP3, OR13D1, HNF4A, FOXA1, AKAP1, EDNRB, SDC4, IL6R, ZWINT, PAX8, ARHGAP11A, SNRNP70, AMOT, ECEL1, PPP2CB, IFI16, KIAA0513, HJURP, H1-4, CDCA5, ITPRID1, IDH2, CNNM4, TGFA, TUBB2A, CEP128, MCM5, EXO1, ANXA1, PRIM1, LGI4, ASAH2, NEDD1, VASN, TNFAIP6, HOXB7, FGF20, CD14, GAS2L3, WDHD1, NDUFB6, HEBP1, NUCLEOLIN, HELZ2, NEK6, GNPNAT1, SPIN1, NCAPD2, OR10K2, PML, NIF3L1, JCAD, TNFRSF11A, FAM111A, GMNC, ERCC6L, RFX4, LMBRD2, MYL7, SLX4, CISH, MPHOSPH9, POFUT1, SPRED1, ZNF99, GBP6, C1QL1, XPO1, PTHLH, LRRC49, RAD51C, CTAGE4, GPR55, SCGB3A1, RUNX1, SHLD2, LYPD8, SDHA, DHX9, TRANK1, RNF217, ANKRD17, CHMP4C, STATH, AMY1B, AURKA, EGLN3, ZEB2, NR4A1, ZNF622, PHKA2, CRH, CCND3, CCND1, KIF14, SHOC2, GPANK1, LRRFIP2, ARID5B, KLLN, PAX2, ZNF395, SLC6A3, PRIM2, LATS2, BEGAIN, TRIM22, BHLHA15, ADORA2A, ATOSB, SLC2A1, CTDSP1, TRIM43, LRRC4B, HMMR, VHL, HPD, DYNLT1, CYP3A7-CYP3A51P, DDIT4, CCDC80, MBD3L2, SUSD4, SEMA3E, SMG8, DDIAS, CENPC, IKBKE, SLC5A1, WFDC3, RXYLT1, INHA, HAUS6, KBTBD3, CWC15, GPR35, PLCXD1, RNF40, NGF, NDRG1, PRDM1, LOXL2, PROKR1, SULT1E1, TEFM, KRTAP9-8, CENPE, ERN2, GJB2, CDK18, BRCA1, AFF2, LLGL1, CDKN1C, SLC44A3, EGFR, TMEM97, SRA1, NUP43, PRDM6, PGD, GATA6, TOP2A, STON2, NUSAP1, CSRP2, PRPH2, PSMD10, USP27X, ARRDC3, CORO1C, PHLDA2, CKAP2, TFEC, SCD, MAD2L1BP, NEMP1, FPR2, CYREN, EIF4A3, POU5F1, MDM2, OR5B3, CEP295, CCDC127, DNTTIP1, HNRNPD, CEP104, RASSF2, TRAIP, CACFD1, CELA2A, GK2, RAD54B, PTER, GNRHR, ANKRD34C, CKAP2L, PRRC2C, ITGB3BP, TNFSF10, FBXO15, UBQLNL, CEP126, MKI67, MSH5, EPC2, ANLN, BUB1, AP5Z1, IGSF8, EFHD2, FNDC1, RNASET2, MAGEB6, HIC1, CDC42EP4, RUMY2, DEPDC1B, CASP8, SPRED2, CCNF, RFC5, CCNG2, SSR1, ARHGEF12, PRMT5, HNRNPM, BMPER, TOX3, S100A10, PLOD2, DHPS, TANC1, TNFRSF10B, MLH1, TFAP2A, PHPT1, ZNF280C, RASGRP4, PRODH, GMNN, GLI4, NPM1, WT1, IRS1, CCNE2, SIDT2, CCDC15, EPHA2, CDKN2C, IRS2, IL18BP, ELF3, PRSS41, RACGAP1, LRIG1, MAPKBP1, MEIS1, ANXA2R, MTNR1A, MARCHF3, TICRR, MAGEB17, ASPM, CASP10, MAGEA12, CCDC126, BHLHE40, INPPL1, PKDCC, ST6GALNAC6, RBCK1, PIDD1, PDK3, GAB1, UBP1, HNRNPH2, HLA-DQB2, PEX2, SEMA4B, GJA8, GAS2, FBXO5, CT47A10, SYNPO, SEMA6D, OAS1, ALG10, INTU, MTCL2, CREB3L3, FUNDC1, PLA2G4A, CDCA3, RUMY4, OGFRL1, CEBPA, SLC44A2, GPR32, CCDC18, NFATC2, SACK1D, EIF2AK2, CCNB1, TRPV5, CRABP2, NEUROD2, MRPL35, EHD1, SPATA31F3, CENPX, ALDH1A3, OVOL2, SMIM3, SLC10A4, MCF2L2, ZNF215, ZNF296, SNX33, YBEY, IFNL2, ZBTB10, ZNF611, PSMC5, CDC7, KCND1, COXFA4L2, POU3F2, PTMS, DNAH7, ISG20, MYADML2, RIMBP2, CD209, DRC11, KIF9, FGF4, LHX4, PRR11, PHACTR2, GAL3ST1, NFE2L2, CHAF1A, KIFC1, CDK4, POU5F1B, RAB38, CFAP54, OR52N4, FXR2, IFNG, PEA15, TK1, AQP9, HGF, F3, SYNCRIP, PRAMEF5, MAGEA4, MLLT3, CFAP58, CMTR1, ZC3HAV1, ARNT, AHNAK, KIF1C, SKA3, HIF1A, PSKH2, MBD3L4, UBR7, PDE3A, KCNAB2, NTS, AURKB, MYRF, SLC26A4, TMEM141, BTBD2, ZNF282, POC1A, GPR65, AFMID, PRAG1, PAGE4, TBCK, ANAPC4, CSF1R, GOLGA8N, KRT81, CCND2, C5orf46, CPEB1, SLC5A10, CAMK1D, BAZ1A, ERRFI1, PAK4, SPC24, PAPSS2, PIH1D1, SMPDL3A, PLCXD2, KIF24, ODF2L, SHCBP1, PDE6A, KPNB1, FOXD4L6, TNNC1, HPS3, MAP3K11, CERS4, SLC1A4, PTPN22, CD300C, FATE1, RFWD3, DLGAP5, KIF22, ALDH1A1, SMAD6, KIF2C, FOXA3, OR4F17, UACA, C1QTNF7, MCM10, LMNB1, DNA2, CENPQ, SLC6A14, USP17L24, COLQ, ATP5MK, GGPS1, MCM3AP, FOXA2, SUV39H1, PCLAF, SLC13A2, SBNO2, PLEKHG3, RPA3, STIL, MKLN1, KIF18A, RPL17-C18orf32, DCK, IRF2, SGCE, CD74, CDKN1A, SLC26A3, KIF18B, APOBEC3A, SLC8A2, NDC80, TMEM179, RAD54L, MIS18A, FBLN7, GAB3, STK40, SLC4A1, DNAJC24, SLC22A17, BIRC5, NEU4, KRT83, PTOV1, RNF8, SH2D6, DDB2, OR10J5, SH2D4A, EGR2, PSME2, KPNA2, GRXCR1, SCGB3A2, ARMC8, UBE2T, CHEK2, AJM1, PPARD, TRIM67, CIT, RNASEH2A, SH3PXD2A, PLS3

Column: cd-24-1378_shirole_fig.s1_suppsf1.pdf-2-Unnamed_1
Genes (7): DUSP9, PAX2, WT1, NR4A1, TFEC, HNF1B, MDM2

Column: cd-24-1378_shirole_fig.s1_suppsf1.pdf-2-Unnamed_7
Genes (5): CCND2, FOXA3, PRDM1, TP73, SSC5D

Column: cd-24-1378_shirole_fig.s1_suppsf1.pdf-2-Unnamed_8
Genes (8): HNF1B, SEMA3E, GLIS3, MAML2, CCND1, EGFR, NR4A1, MDM2
